Source: Rummagene, which extracts columns of genes from supplementary tables. Genes are given as human symbols even where the study used another organism, and not in the table's order.

Genes (5): ERCC1, ERCC2, GSTP1, TYMS, XRCC1
Column: pone.0107424.s001.docx-1-Gene
Caption: digest to yield the diagnostic fragmentation patterns (detailed conditions provided in Table S1 in **File S1**)  Supporting Tables. (DOCX)  Click here for additional data file

Paper: PMC4169411
